Paper: PMC6101092
Source: Rummagene, which extracts columns of genes from supplementary tables. Genes are given as human symbols even where the study used another organism, and not in the table's order.

Column: 12859_2018_Article_2270.nxml--Protein
Caption: Table **2**  AUC score comparison between HisCoM, GLM, and GLMwR drug response models using single candidate proteinAPOC4CD163CD5LSERPING1JCHAINRBP4
Genes (6): SERPING1 JCHAIN APOC4 RBP4 CD5L CD163
